Paper: PMC12853555
Source: Rummagene, which extracts columns of genes from supplementary tables. Genes are given as human symbols even where the study used another organism, and not in the table's order.

Column: bmjresp-13-1-s002.docx-2-Gene
Genes (23): STN1, DPP9, SPDL1, ATP11A, MCL1, TRIM46, FAM13A, LSM3, MUC5B, AKAP13, DEPTOR, STMN3, FUT6, MAD1L1, SNRPF, KNL1, DSP, IVD, RTEL1, PTPN14, KIF15, TERT, FKBP5
